Paper: PMC6540522
Gene lists read by software from the paper's tables and supplementary files (Rummagene). Names were converted to human gene symbols, whatever the organism studied; row order is not kept.

Column: 12864_2019_5817_MOESM7_ESM.xlsx-Sheet1-Group
Caption: proteins were identified in the genome assembly of P. radiata (Table 6, Additional file **7**)  ABC transporter genes identified from the P. radiata genome assembly. (XLSX 117 kb)
Genes (20): ABCA1, ABCC4, ABCB6, ABCB1, ABCC6, ABCF3, ABCB5, TAP2, CFTR, ABCF1, TAP1, ABCB4, ABCG2, ABCC3, ABCD1, ABCD2, ABCF2, ABCG4, ABCE1, ABCC2
